Paper: PMC9912346
Source: Rummagene, which extracts columns of genes from supplementary tables. Genes are given as human symbols even where the study used another organism, and not in the table's order.

Column: nihms-1866563.nxml--Receptor
Caption: activation-regulated chemokine (TARC) all of which have been implicated in implant debris reactivity [54] (**Table 1**)  Orthopedic prosthetic debris act on different immune cells around the implant inducing the release of various cytokines. Different chemokines recruit different immune cells. This schematic highlights the various chemokines that are best targeted for reducing implant-induced inflammationCXCR1CCR2CCR4CCR6CCR5
Genes (5): CCR2, CCR5, CXCR1, CCR4, CCR6
